Paper: PMC5259562
Gene lists read by software from the paper's tables and supplementary files (Rummagene). Names were converted to human gene symbols, whatever the organism studied; row order is not kept.

Column: CJP2-3-17-s005.docx-1-Target_Protein
Caption: Table S1. Clinical details of patients Table S2. Antibodies used for Immunohistochemistry  Click here for additional data file
Genes (14): BMP2, BMP4, COL3A1, CXCL12, CXCR4, FOXP3, MMP1, MMP2, MMP9, SMAD1, TGFBR2, THBS1, TIMP1, TIMP2

Column: CJP2-3-17.nxml--Unnamed_1
Caption: List of analysed Fibrosis‐associated GenesBMP1BMP2BMP4BMP6BMP7BMPR1BBMPR2CCL5COL1A2COL3A1COL4A1CXCL12CXCR4EDN1FOXP3IL4IL6IL8IL13IL17ALOXMMP1MMP2MMP9MMP11MMP13MMP14NOGPLATPLAURPLOD2PTK2SERPINE1SMAD3SMAD1SMAD4SMAD5TGFB1TGFB2TGFB3TGFBR1TGFBR2THBS1TIMP1TIMP2GAPDHGUSBPOLR2A
Genes (48): BMP1, BMP2, BMP4, BMP6, BMP7, BMPR1B, BMPR2, CCL5, COL1A2, COL3A1, COL4A1, CXCL12, CXCL8, CXCR4, EDN1, FOXP3, GAPDH, GUSB, IL13, IL17A, IL4, IL6, LOX, MMP1, MMP11, MMP13, MMP14, MMP2, MMP9, NOG, PLAT, PLAUR, PLOD2, POLR2A, PTK2, SERPINE1, SMAD1, SMAD3, SMAD4, SMAD5, TGFB1, TGFB2, TGFB3, TGFBR1, TGFBR2, THBS1, TIMP1, TIMP2
